Paper: PMC12003908
Gene lists read by software from the paper's tables and supplementary files (Rummagene). Names were converted to human gene symbols, whatever the organism studied; row order is not kept.

Column: 41598_2025_Article_97794.nxml-Table_2-Gene
Genes (9): GFRA4 GPR156 LGALS1 PEX13 RPL3L SLC29A2 SMPD3 ZNF540 ZNF785

Column: 41598_2025_97794_MOESM1_ESM.pdf-3-Unnamed_0
Genes (5): GPR156 PEX13 RPL3L SLC29A2 ZNF540
